Paper: PMC10029926
Gene lists read by software from the paper's tables and supplementary files (Rummagene). Names were converted to human gene symbols, whatever the organism studied; row order is not kept.

Column: v1.xml-Table_1-Target_Molecule
Genes (6): CD22, FOLH1, CD19, ROBO1, ERBB2, TNFRSF17
